Gene lists read by software from the paper's tables and supplementary files (Rummagene). Names were converted to human gene symbols, whatever the organism studied; row order is not kept.

Genes (8): NFE2L2 CTSD C1QB GAPDH S100A8 CD209 IDO1 MRC1
Column: 40001_2025_Article_3346.nxml-Table_1-Gene

Paper: PMC12613610
